Gene lists read by software from the paper's tables and supplementary files (Rummagene). Names were converted to human gene symbols, whatever the organism studied; row order is not kept.

Genes (5): BGLAP, COL1A1, RUNX2, SP7, SPP1
Column: 13287_2022_Article_3125.nxml--Gene
Caption: hBM-MSCs were differentiated in osteogenic differentiation medium adding AU (0, 0.0**1**)  Sequences of primers for qRT-PCRCOL1A1RUNX2SP7ALPOCNOPN18S

Paper: PMC9389815
